Gene lists read by software from the paper's tables and supplementary files (Rummagene). Names were converted to human gene symbols, whatever the organism studied; row order is not kept.

Genes (73): ACE ADGRA3 ALB ANPEP AP2M1 APOA1 APOC3 APOE APP BCHE BMP7 CCN2 CD109 CTSB CTSD CTSF CTSL DCN DNAJB11 DNAJC19 DNAJC3 DSCAM EDEM3 EOGT ERN1 ERP29 FGA FTH1 GAS1 GGH GPX4 GSN HCN2 HIF1A HP HYOU1 ITPR2 KLF5 LCT LEO1 LRP2 LYPLA2 MARK1 MBTPS1 MGP MINPP1 MT-CO1 NAGA NFYA NOG NPC2 OGT PCSK1 PIGK PIGT PRCP PRKCSH PRMT7 PXN QPCT RET ROBO2 RYK SCML2 SEMA3B SLIT2 SOD1 SPOCK1 STAU1 TET1 TF TOB1 TTK
Column: 41598_2017_16092_MOESM2_ESM.xls-All_signal_pepetites_Annotation-KO_Name
Caption: Dataset2

Paper: PMC5698471
